Gene lists read by software from the paper's tables and supplementary files (Rummagene). Names were converted to human gene symbols, whatever the organism studied; row order is not kept.

Genes (9): AZU1 CD55 CSTB DDIT4 DPCD GAPDH MANF NUDT1 RABEPK
Column: toxicr-26-21.pdf-1-Gene

Paper: PMC3834465
